Paper: PMC4084508
Source: Rummagene, which extracts columns of genes from supplementary tables. Genes are given as human symbols even where the study used another organism, and not in the table's order.

Column: v1.xml-Table_1-Molecule
Genes (5): JAM3, ESAM, JAM2, CLMP, IGSF5
